Gene lists read by software from the paper's tables and supplementary files (Rummagene). Names were converted to human gene symbols, whatever the organism studied; row order is not kept.

Genes (5): FADD MLKL RIPK1 RIPK3 GAPDH
Column: molecules-27-07682.pdf-1-Unnamed_0

Paper: PMC9696725
